Paper: PMC9514991
Source: Rummagene, which extracts columns of genes from supplementary tables. Genes are given as human symbols even where the study used another organism, and not in the table's order.

Column: 41379_2022_1090_MOESM1_ESM.docx-0-ABL1
Caption: and the TERT promoter with a total sequencing footprint of 2.8 Mb (Supplementary Table **S1**)  Supplementary Tables
Genes (42): AR, ATF1, BCL2, BRCA2, CCND2, CDK6, CHD5, CRKL, DDIT3, DUSP4, EPCAM, ERCC2, FGF10, FH, FUS, GNAS, HGF, IDH1, INHBA, KDM5C, KRAS, MAP3K1, MEN1, MSH6, NBN, NKX2-1, NUP93, PBRM1, PIK3R2, PPP6C, PTEN, RAD51, RET, RRAS, SH2B3, SMC1A, SPOP, STAT4, TET2, TRAF3, U2AF1, ZBTB20

Column: 41379_2022_1090_MOESM1_ESM.docx-0-ABL2
Caption: and the TERT promoter with a total sequencing footprint of 2.8 Mb (Supplementary Table **S1**)  Supplementary Tables
Genes (43): ARAF, ATM, BCL2A1, BRD4, CCND3, CDK8, CHEK1, CSF1R, DDR2, DUSP6, EPHA2, ERG, FGF14, FLCN, FYN, GPC3, HIF1A, IDH2, INPP4B, KDM6A, LEF1, MAP3K2, MET, MTOR, NCKAP5, NOTCH1, NUTM1, PDCD1LG2, PLAG1, PRDM1, PTK2B, RAD51C, RHEB, RRAS2, SHH, SMC3, SPRED1, STAT6, TENT5C, TFE3, TRAF7, USP7, ZFHX3

Column: 41379_2022_1090_MOESM1_ESM.docx-0-ACVR1
Caption: and the TERT promoter with a total sequencing footprint of 2.8 Mb (Supplementary Table **S1**)  Supplementary Tables
Genes (42): ARFRP1, ATR, BCL2L1, BRIP1, CCNE1, CDKN1A, CHEK2, CSF3R, DDX3X, DYNC1I1, EPHA3, ERRFI1, FANCA, FGF19, FLT1, GAB2, H3C2, IGF1R, IPMK, KDR, LIFR, MAP3K5, MGA, MUTYH, NCOA2, NOTCH3, OR5L1, PDGFB, PLCB4, PREX2, PTPN1, RAD51D, RHOA, RSPO2, SIN3A, SMO, SPRY1, STK11, TFEB, TRIM28, VEGFA, ZMYM3

Column: 41379_2022_1090_MOESM1_ESM.docx-0-ACVR1B
Caption: and the TERT promoter with a total sequencing footprint of 2.8 Mb (Supplementary Table **S1**)  Supplementary Tables
Genes (43): ARHGAP35, ATRX, BCL2L12, BTG1, CD79A, CDKN1B, CIC, CTCF, DDX41, EBF1, EPHA5, ESPL1, FANCC, FGF23, FLT3, GATA1, GRIN2A, HMGA2, IGF2, IRF4, KEAP1, LRP1B, MAP3K7, MGMT, MYB, NCOA3, NPM1, PAK1, PDGFRA, PMS1, PRKACA, PTPN11, RAF1, RICTOR, RSPO3, SLIT2, SNCAIP, SPRY2, SUFU, TGFBR2, TSC1, VHL, ZNF217

Column: 41379_2022_1090_MOESM1_ESM.docx-0-AJUBA
Caption: and the TERT promoter with a total sequencing footprint of 2.8 Mb (Supplementary Table **S1**)  Supplementary Tables
Genes (43): ARID1A, AURKA, BCL2L2, BTK, CCN6, CD79B, CDKN2A, CLDN18, CTNNA1, DGKH, EDNRB, EPHA7, ESR1, FANCE, FGF3, FLT4, GATA2, GRM3, HNF1A, IGF2R, IRS2, KIT, LZTR1, MAP3K9, MITF, MYBL1, NCOR1, NRAS, PAK3, PDGFRB, POLD1, PRKAG2, PTPRB, RARA, RIT1, RUNX1, SLITRK6, SOCS1, SPRY4, SYK, TLR4, TSC2, ZNF703

Column: 41379_2022_1090_MOESM1_ESM.docx-0-AKT1
Caption: and the TERT promoter with a total sequencing footprint of 2.8 Mb (Supplementary Table **S1**)  Supplementary Tables
Genes (41): ARID1B, AURKB, BCL6, CALR, CD274, CDKN2B, CNOT3, CTNNB1, DICER1, EGFR, EPHB1, ESR2, FANCF, FGF4, FOXA1, GATA3, GSK3B, HOXB13, IKBKE, JAK1, KLF4, MAPK1, MLH1, MYC, NF1, NSD1, PALB2, PDK1, POLE, PRKAR1A, PTPRD, RASA1, RNF43, RUNX1T1, SMAD2, SOS1, SPTA1, SYNE1, TNFAIP3, TSHR, WRN

Column: 41379_2022_1090_MOESM1_ESM.docx-0-AKT2
Caption: and the TERT promoter with a total sequencing footprint of 2.8 Mb (Supplementary Table **S1**)  Supplementary Tables
Genes (43): ARID2, AXIN1, BCOR, CARD11, CDC42, CDKN2C, COL1A1, CUL3, DIS3, EGR1, EPOR, ETS1, FANCG, FGF6, FOXL2, GLI1, H3-3A, HRAS, IKZF1, JAK2, KLHL6, MAML2, MCL1, MLH3, MYCL, NF2, NSD2, PHF6, POLQ, PRKCA, PRKN, PTPRK, RASA2, ROBO1, SDHB, SMAD3, SOS2, SRC, TADA1, TNFRSF14, TSHZ2, WT1, ZRSR2

Column: 41379_2022_1090_MOESM1_ESM.docx-0-AKT3
Caption: and the TERT promoter with a total sequencing footprint of 2.8 Mb (Supplementary Table **S1**)  Supplementary Tables
Genes (42): ARID5B, AXIN2, BCORL1, CBFB, CDC73, CEBPA, COL2A1, CUX1, DNAJB1, EIF1AX, ERBB2, ETV6, FANCL, FGFR1, FOXO1, GLI2, H3-3B, HSPA2, IKZF2, JAK3, KMT2A, MAP2K1, MDM2, MPL, MYCN, NFE2L2, NT5C2, PAX3, PHOX2B, POT1, PRKCH, PTPRT, RB1, ROS1, SDHD, SMAD4, SOX9, SRSF2, TBX3, TOP1, TSHZ3, XBP1

Column: 41379_2022_1090_MOESM1_ESM.docx-0-ALK
Caption: and the TERT promoter with a total sequencing footprint of 2.8 Mb (Supplementary Table **S1**)  Supplementary Tables
Genes (42): ASH2L, AXL, BLM, CBL, CDH1, CHD1, CRCT1, CYLD, DNMT3A, ELF3, ELOC, ERBB3, EWSR1, FAT1, FGFR2, FOXP1, GNA11, HDAC4, HSPA5, IKZF3, JAZF1, KMT2B, MAP2K2, MDM4, MRE11, MYD88, NFKBIA, NTRK1, PAX5, PIK3CA, POU3F2, PRKDC, RAC1, RBM10, RPL10, SETBP1, SMARCA2, SOX10, SS18, TOP2A, TSLP, XPO1

Column: 41379_2022_1090_MOESM1_ESM.docx-0-APC
Caption: and the TERT promoter with a total sequencing footprint of 2.8 Mb (Supplementary Table **S1**)  Supplementary Tables
Genes (40): ASXL1, BAP1, BRAF, CBLB, CDK12, CHD2, CREB1, CXCR4, DOT1L, ERBB4, EZH1, FAT3, FGFR3, FRS2, GNA13, HDAC9, HSP90AB1, IL2RB, KMT2D, MAP2K4, MED12, MSH2, MYH9, NFKBIE, NTRK2, PAX7, PIK3CG, PPM1D, PTCH1, RAD21, REL, RPTOR, SETD2, SMARCA4, SOX2, STAG2, TCF7L2, TMPRSS2, TTYH1, YAP1

Column: 41379_2022_1090_MOESM1_ESM.docx-0-APOBEC3G
Caption: and the TERT promoter with a total sequencing footprint of 2.8 Mb (Supplementary Table **S1**)  Supplementary Tables
Genes (41): ASXL2, BARD1, BRCA1, CCND1, CDK4, CHD4, CREBBP, DCC, DUSP2, EP300, ERCC1, EZH2, FBXW7, FGFR4, FUBP1, GNAQ, HEY1, ID3, IL7R, KDM5A, KNSTRN, MEF2B, MSH3, NAV3, NIPBL, NTRK3, PAX8, PIK3R1, PPP2R1A, PTCH2, RAD50, RELA, RRAGC, SF3B1, SMARCB1, SPEN, STAT3, TERT, TP53, TYK2, YWHAE
